Source: Rummagene, which extracts columns of genes from supplementary tables. Genes are given as human symbols even where the study used another organism, and not in the table's order.

Genes (29): BAX, BCL2, CASP3, CASP8, CAT, CTSB, CTSK, CTSS, CTSZ, FAS, FASLG, GAPDH, GFPT1, GFPT2, GPX4, LDHA, PFKP, PTGER1, PTGER2, PTGER3, PTGER4, PTGES, PTGES2, PTGES3, PTGS2, SLC2A1, SLC2A4, TNFRSF1A, TNFRSF1B
Column: 12958_2020_Article_598.nxml--Gene_Symbol
Caption: sequences and size of the amplified fragments of all transcripts are listed in Table **1**  Primers used for Real-time PCRPTGS2PTGESPTGES2PTGES3PTGER1PTGER2PTGER3PTGER4CTSBCTSKCTSSCTSZGLUT1GLUT4GFPT1GFPT2PFKPLDHACATGPX4FASFASLGTNFαTNFR1TNFR2BAXBCL2CASP8CASP3GAPDH

Paper: PMC7216604
